Paper: PMC7686352
Gene lists read by software from the paper's tables and supplementary files (Rummagene). Names were converted to human gene symbols, whatever the organism studied; row order is not kept.

Column: 41598_2020_77586_MOESM5_ESM.xlsx-Table_S1-Unnamed_15
Caption: Supplementary Information 5
Genes (32): C11orf58 CA9 CALM1 CDH13 CLPP DOHH ECI2 ERLIN2 ESD HIBCH MRPL39 MRPL53 MRPS11 MRPS18A NDUFA10 NDUFB2 OAT PLG POMP PTP4A2 PTPA RAB10 RPL23 RPL28 RRAGA RRP7A SEM1 SLC25A46 SOD1 TIGAR TPT1 UQCRC2

Column: 41598_2020_77586_MOESM5_ESM.xlsx-Table_S4-Unnamed_5
Caption: Supplementary Information 5
Genes (182): AATF ACOT7 AEBP2 ALKBH2 ALMS1 AP3S2 AREL1 ARMC2 ASB6 ATMIN ATP2B1 ATP6V0E2 BCAS1 BCL7A BCLAF1 BCR C2CD3 C2CD5 C3orf70 CADPS2 CBX4 CBX8 CCDC88A CCSER2 CDC50A CEP290 COG7 COIL DCAF17 DCLRE1C DENND11 DGCR8 DIS3L DLG3 DOLPP1 DROSHA DTNBP1 ECD EEFSEC EIF2AK1 EIPR1 ENOPH1 ENTR1 FAM131B FAM161B FBXL2 FBXO2 FICD FKTN FTO FUT8 FZR1 GGA3 GPATCH2 GPHRB GRID2 HDX HEATR5B HTT ID2 INTS8 ITPK1 JARID2 KBTBD3 KDM8 KIAA0825 KIF5C LCORL LPCAT1 LRCH1 LTN1 LUC7L3 MADD MAP3K9 MAPK11 MARCKSL1 MATR3 MFSD6 MND1 MSH4 MTA3 MYEF2 MYO9A NAA40 NBN NIPAL3 NR2C2 NSMCE1 NTNG1 NUP93 NXPE3 OGFOD1 OSGIN2 OTOA OTUD7A PARP6 PBX4 PCDH15 PCNX2 PDXP PFKP PHF20 PHF20L1 PIAS2 PJA2 PNISR POLR3A PPM1H PPP1R16B PRDM10 PRDM2 PRKCZ PROM1 PTCH1 PTPRE PUS10 PXK QRFPR QTMAN RAB39B RAB3A RAP1GAP2 RASGEF1A RCN2 RFX7 RNPC3 RPRD1A RPS6KA2 RPUSD1 RSF1 RSRC2 SAFB SAMD13 SANBR SCAI SCML2 SEMA5A SH3GL3 SHPRH SLC39A6 SLC9A8 SNAPC4 SNX25 SPATA2 SPICE1 SRRM1 SRSF4 STAMBPL1 STK16 SUPT3H SYNJ1 TBC1D9 TMEM130 TMEM222 TMEM229B TP53BP1 TPR TRAPPC12 TRIM3 TRMT6 TRRAP TSLIG2 TTC14 U2SURP UBL7 UNKL USP33 USP42 VPS45 VTI1A WDR37 WDR48 WDR7 WSCD2 ZBTB6 ZCCHC4 ZDHHC23 ZFAND4 ZNF507 ZNF644 ZNF770 ZRANB2

Column: 41598_2020_77586_MOESM5_ESM.xlsx-Table_S5-Unnamed_3
Caption: Supplementary Information 5
Genes (77): ACAP1 ADGRG5 ARHGAP15 ARHGAP30 BIN2 BTLA BTNL9 CALHM6 CARMIL2 CCR4 CCR6 CCR7 CD226 CD28 CD3D CD3E CD48 CD5 CD6 CD72 CD79B CHRNA9 CXCR5 CYTIP DOCK2 GMIP GPR171 GPR174 GPR18 GPR35 GPR55 GRAP GRAP2 ICOS IKZF1 IKZF3 IL18R1 IL21R ITK JAK3 LAT2 LCP1 LCP2 LCT LPAR5 MADCAM1 MYO1G MZB1 NCKAP1L P2RY10 P2RY11 PDCD1LG2 PLD4 PTPN7 PTPRC RAB44 RAC2 RAG2 RASAL3 RHOH SAMSN1 SASH3 SLAMF1 SLC2A6 SPIC TARP THEMIS TMEM154 TMEM156 TNFRSF13B TNFRSF18 TRAF3IP3 TRAT1 TRIM66 TXK UBASH3A ZNF831

Column: 41598_2020_77586_MOESM5_ESM.xlsx-Table_S6-Unnamed_5
Caption: Supplementary Information 5
Genes (55): ACYP2 ASB5 ATG9A ATP6V1E1 ATPAF1 BMERB1 CALCR CCDC124 CD99L2 CDIP1 CDKL5 CIAPIN1 CPEB3 DNAJC6 DUSP26 FAM162A FEM1A GOT2 GPAM HINT3 HS3ST5 KCNK3 KCTD3 KLC4 KLHDC2 LARGE1 LHPP MAP1A MAP1LC3A MFN2 NAT9 NDUFS4 NDUFS6 OSBPL6 PAX7 PGAM1 PGM1 PIN1 PKIA PLEKHM2 POMGNT2 RAC3 RTN4 SCHIP1 SEC61A2 SEMA6B SERINC1 SLC25A43 SLC44A5 SLC4A3 SYNGR1 TAX1BP1 TMCC2 TMEM38A TRIM2

Column: 41598_2020_77586_MOESM5_ESM.xlsx-Table_S8-Unnamed_5
Caption: Supplementary Information 5
Genes (64): ACTL6B ADAM11 AMZ1 ANKRD34C ANKRD55 APBB3 B3GALT9 BARHL1 BHLHE22 BRINP3 BTBD17 CACNG7 CALN1 CAMK2N1 CELF3 CELF4 CLDN20 CLUL1 CNTNAP4 CPLX3 CSDC2 CTXN2 DLGAP3 FAM131A FAM43B FGF19 GABRR1 GAREM2 GLRA1 GLRA2 GPR19 GRIK3 HAPLN4 HS3ST4 KCTD16 LHX5 LINGO2 LRRN2 MARCHF4 MAST1 NALF1 NCAN NKX2-2 NOL4 OLIG2 RASL10A RDH8 RELL2 RFX4 RHBDL1 RIT2 RORB RPP25 SAMD14 SEZ6 SIAH3 SLC17A6 SLC6A13 SLC6A7 SRRM3 SSTR4 TMEM240 XKR7 ZNF254

Column: 41598_2020_77586_MOESM5_ESM.xlsx-Table_S9-Unnamed_5
Caption: Supplementary Information 5
Genes (129): AAGAB AAR2 ABHD12B ACLY ALG9 ALS2CL APH1A APLP2 ARFIP2 ARL1 ARPC1A ATG13 ATOX1 BACE2 BBS4 BET1L CD9 CDC50A CFAP43 CLCN3 COPE COPZ1 COQ4 CPQ CST3 CSTB CTNNB1 CYB5B CYP27C1 DBI DCTN5 DDOST DFFA DHCR7 DNAL4 DPCD DYNC2H1 DYNC2I2 DYNLT3 ELOVL1 EMC1 EMC7 ERGIC3 FAABTP FBXO7 GALE GALNT2 GLOD4 GLT8D1 GLTP GNPTG GOLM2 GSR HACD3 HIF1A HS2ST1 HSD17B12 HSDL1 IDS IFT22 IFT57 ITM2B JMJD8 LAMP2 LEPROT LGALS8 LIMK2 LMF1 LRP12 MATN3 MORN4 MYDGF NCSTN ORMDL2 P4HTM PALS1 PGD PIGK PIGT PIGX PTTG1IP RAB11FIP1 RAB14 RAB5C RABEPK RASSF9 RB1 RHOB RNF149 RPN2 RWDD2A SCAMP4 SCARB2 SDCBP SDF2 SEC22B SECISBP2L SERINC3 SGSH SLC2A10 SLC37A3 SNX1 SPCS1 SPCS2 SRI SULT1B1 SYS1 TCTN2 TJP2 TMCO1 TMED10 TMEM14A TMEM167A TMEM220 TMEM50B TOR3A TRAPPC4 TSPAN3 TVP23B TXNDC15 UFC1 UFM1 VAMP7 VAT1 WDFY1 XXYLT1 YIPF1 YIPF3 ZBTB20

Column: 41598_2020_77586_MOESM5_ESM.xlsx-Table_S10-Unnamed_5
Caption: Supplementary Information 5
Genes (21): AMZ1 CALN1 CAMK2N2 CDH18 CPLX3 GABRR1 GAL3ST1 GAREM2 GDPD4 GLRA3 HPCAL4 HTR6 KCNJ6 NETO1 NKX2-2 PTCH2 RASL10A RPP25 SIAH3 TMEM196 TMEM88

Column: 41598_2020_77586_MOESM5_ESM.xlsx-Table_S12-Unnamed_5
Caption: Supplementary Information 5
Genes (398): ABCC1 ABHD13 ACAP2 ACBD3 ADAM10 AFF4 AFG2B AGO3 AHCTF1 ALG5 ALYREF ANGEL2 ANKRD13C API5 ARB2A ARF1 ARFIP1 ARID1B ARPC2 ARPC3 ASAH1 ASF1A ATF1 BBX BCAP29 BCDIN3D BCL6 BIRC2 BLOC1S6 BNIP2 BRIX1 BTF3L4 BUD23 C1GALT1C1 C21orf91 C3orf38 C6orf52 CACUL1 CC2D1B CCDC174 CCND2 CCNH CD47 CD55 CDCA4 CDK7 CDKN1B CEBPZ CEP120 CEP44 CFAP20 CFLAR CHRAC1 CIAO2A CIRSR CMTM3 CNOT2 CNOT7 COMMD5 COQ2 CPNE1 CPSF3 CSF1R CSNK1A1 CSTF1 CSTF3 CTBP1 CTDSPL2 CUL4B CWC22 CWC25 CX3CL1 CYBA DCPS DCUN1D3 DDA1 DDX27 DDX49 DDX6 DERL2 DIAPH2 DPY19L4 DR1 DUSP11 DYNLT1 EBNA1BP2 EFL1 EFNB2 EIF2AK4 EIF4A3 ELAVL1 ELF2 EPB41 ERCC3 ESS2 ETV6 EXOSC8 EYA2 FAM107B FAM53A FBXL17 FBXO11 FBXW2 FOXO1 FYTTD1 GABPB1 GALNT1 GDAP2 GIGYF2 GMNN GNAI2 GNG5 GNL2 GOPC GORAB GOSR2 GPALPP1 GPATCH3 GPBP1 GPBP1L1 GPR107 GSKIP GTF2F2 GXYLT1 H3-5 HBP1 HCFC2 HDAC2 HECA HERPUD2 HIPK1 HMGB1 HNRNPAB HNRNPH2 HNRNPH3 HNRNPM HNRNPR HNRNPU HOPX HP1BP3 IER3IP1 IFIH1 IFNAR2 IFNGR1 IL10RB IL34 ING3 IQCE IQGAP1 IRAK2 IRF2 ITGAV ITM2A JAK2 JUND KARS1 KAT6A KBTBD8 KCTD9 KDM3B KIF27 KLF6 KRIT1 LAPTM4A LARP7 LATS1 LONRF2 LRRC45 LSM14A LSP1 LTV1 LUC7L2 LYRM9 MAP2K5 MAP3K2 MAPRE1 MARCKS MBNL3 MBOAT1 MED13L MFAP1 MFAP3 MGAT5 MIDN MITD1 MOB1A MORC3 MSN MTPN MVP MXD4 MYD88 MYL12A MYLIP NANP NCDN NFKB1 NFKBIA NFYA NHLRC2 NIBAN1 NIFK NRK NSA2 NUB1 NUP88 OTUD4 PBRM1 PCNT PDCD10 PDCD4 PELI1 PGAP1 PGGT1B PHF3 PHIP PIAS1 PLK3 PNRC1 POLD3 POLDIP3 POLK PPIL4 PPM1G PPP4R1 PPP4R3A PPP4R3B PPP6R3 PRELID3B PRKAB1 PRKD1 PRPF18 PRPF4 PSMD9 PTPN2 PUM1 PUM2 RAB22A RAB8A RAE1 RALBP1 RANBP2 RAP1B RASA2 RBL2 RBM12 RBM17 RBM18 RBM43 RBM7 RBMS1 RBPJ REL RFC1 RHOA RIPK1 RIPK2 RLIM RMND1 RNFT1 RNPS1 ROCK1 RPF1 RPF2 RPL10A RPL17 RPL21 RPL22 RPL23A RPL27 RPL27A RPL36A RPL7 RPRD1B RPS10 RPS12 RPS15 RPS15A RPS19 RPS24 RPS3A RPS8 RPSA RPUSD2 RRAS2 RRP1B SAAL1 SAMHD1 SAMTOR SAP30BP SBNO1 SCO1 SCYL2 SDAD1 SDF4 SELENOF SENP7 SF3B3 SFT2D1 SHISA5 SHOC2 SIRT1 SIVA1 SKAP2 SKP2 SLC10A7 SLC25A24 SLC30A6 SLC31A2 SLC46A2 SLC71A1 SLC7A6OS SLC9A9 SLK SLU7 SMARCE1 SMCHD1 SMNDC1 SMURF2 SNW1 SON SPOPL SRFBP1 SRSF10 SRSF6 SS18 ST7L STAG1 STAG2 STK26 STK3 SUDS3 SUMO2 SUN1 SUSD6 SYAP1 TAF9 TANK TBC1D15 TBC1D23 TBK1 TBL1X TBL1XR1 TBP TCF12 TCTN1 TDG TGFBR1 THOC1 TMBIM4 TMED10 TMED2 TMEM165 TMEM17 TMEM68 TMSB4X TMX3 TMX4 TNFAIP3 TNFRSF1A TOP2B TOPORS TPM3 TRIM41 TRIM59 TRIP12 TSEN2 TSPAN14 TTF1 UBA52 UBE2I UBR5 UNC119B UNC50 UPF1 UPF2 URI1 URM1 USP18 USP6NL UTP11 UTP6 VGLL4 VPS37B VPS4B WAPL WBP4 WDR26 WDR43 WSB1 XPO1 ZBTB2 ZBTB26 ZBTB33 ZBTB41 ZNF143 ZNF513 ZNF654

Column: 41598_2020_77586_MOESM5_ESM.xlsx-Table_S13-Unnamed_5
Caption: Supplementary Information 5
Genes (40): ANGPTL2 ANTXR2 ANXA1 C1QTNF5 C1QTNF8 CALHM2 CAV1 CAVIN2 CD99 CHRD COL5A2 CTSK DCN DDR2 FHL1 FRMD6 FSTL1 HIC1 KLF2 LOX LUM MATN2 MMP2 OGN PAMR1 PEAR1 PLEKHO2 PRRX2 PTGDR PTGES TAGLN2 TGFBI THBD TMEM119 TMEM45A TNFAIP2 TRIM47 TRPV2 TWIST2 WFDC1

Column: 41598_2020_77586_MOESM5_ESM.xlsx-Table_S17-Unnamed_12
Caption: Supplementary Information 5
Genes (496): A2ML1 AARS1 ABCG2 ACMSD ACO1 ACYP2 ADAMTS18 ADGRL4 ADH1C ADH6 ADRA1B ADRA2A AGMO AGPAT3 AIG1 AKIRIN2 AKR1D1 ALDH8A1 ALG2 ALK ALPK2 ALX1 AMIGO2 ANKRD17 ANKRD33 ANO6 ANO9 AP1S3 APOB AQP9 AR ARHGEF9 ARPP21 ARRDC3 ARRDC4 ASB13 ASPM ATOH8 ATP2B1 ATP7A B3GALT5 BACH2 BAZ1B BCL6 BET1 BIRC2 BMP2 BMPR2 BNC2 BRF1 BZW1 C1orf159 C2orf76 C6 C8B C9orf72 CABCOCO1 CACNA1H CACNG4 CAMKK1 CAV1 CBY2 CCDC170 CCDC85A CCL19 CCNG2 CDC23 CDCA7L CDH13 CDK1 CDYL CEBPA CEBPD CHRM2 CHRNA6 CHST4 CILK1 CLEC17A CLTA CMIP CNTN4 CNTN5 COBL COL11A1 COL18A1 COL25A1 COL6A1 COL6A2 COLEC12 CORO2B CPEB2 CPEB4 CPQ CPT1A CRELD2 CRTC1 CRYL1 CTBS CWC22 CYLD CYP4V2 CYP7B1 CYTH3 DAPK2 DCBLD1 DCBLD2 DDX10 DENND4C DENND6A DLEU7 DOK2 DPH6 DSC1 DTL DUSP15 DUSP18 ECHDC3 ECI2 EDA2R EDF1 EHHADH EIF1AY ELFN1 ELOVL4 ELOVL5 ELOVL6 ENPP2 ENY2 EPB41L2 EPB41L4B EPS8 ERGIC1 ERICH3 ESRRG ETV3 EXOC3L4 F2RL1 FAM107A FAM110D FAM120B FAM174A FAM20B FAM20C FAS FBLN1 FBP2 FBXO8 FBXO9 FERMT1 FFAR4 FGD6 FGFRL1 FGGY FHL2 FMOD FOXA2 FOXF1 FOXN3 FOXO1 FOXP1 FRK FRMPD4 FYN FZD5 GABRQ GATA4 GATA6 GC GCLC GCNT4 GGH GHR GIMD1 GOLGA4 GPAM GPC5 GRM7 GTPBP6 GUCA2A GUCY1A2 GYG2 HAAO HAO1 HDHD5 HGF HHEX HMX3 HNF1B HNMT HOOK1 HS6ST1 HSBP1L1 HSDL2 HSF5 HSPA9 ICOSLG IDI1 IFITM10 IFNGR1 IFT80 IFT81 IGF2R IGSF5 IKZF4 IL16 IL19 IL20RA ILRUN INHBA IRF2 IRF2BP2 IRF8 IRS1 IRS2 ISX ITPKB IYD JADE3 JAG2 KANK1 KBTBD12 KCNE2 KCNK1 KCNK10 KCNK5 KCNN1 KCTD16 KDM4A KIAA0232 KIF18A KIF23 KLHL14 KYNU LAMP1 LANCL1 LDB3 LGR5 LPIN1 LRATD2 LRFN5 LRIG2 LRP4 LRRC2 LRRC58 LRRC8D LRRFIP2 LZTS3 MAB21L4 MAFB MAL2 MAN2A1 MAPK12 MARVELD2 MATK MBL2 MC5R MCF2L MFSD6 MGLL MIB1 MID1 MLYCD MOB2 MOCOS MRPL23 MRPL45 MRPS34 MSMB MSRB1 MTA3 MTCH1 MTDH MTHFD2L MX1 MYL1 MYO10 MYO16 MYO1B NABP2 NAT10 NDFIP2 NECTIN3 NFX1 NNT NOMO3 NQO1 NR0B1 NR1D1 NR1H4 NR4A3 NR5A2 NRIP1 NTSR1 NUAK1 NUFIP1 OLFM4 ONECUT1 ONECUT2 ORM1 OSGIN1 OTOP3 OTUD7B PABIR2 PADI2 PAM PAQR9 PARD3 PBLD PCBD1 PCP4 PDE6D PDHA1 PDS5A PERM1 PGGHG PI4K2B PIGR PIK3R1 PITPNA PKDCC PLA2R1 PLCXD1 PLCXD2 PLEKHH1 PLPP3 PLXDC2 PLXNA4 PLXNB2 PNN PPDPFL PPEF2 PPIL6 PPP1R3A PPP1R3B PPP1R3C PPP2R5A PPP2R5C PRKAG2 PRKCZ PRLR PRMT8 PROX1 PRPS2 PRPSAP2 PTPN5 PTPRU PXDC1 PXMP4 QTRT2 RAB10 RASL12 RASSF7 RBBP8 RBBP8NL RBFOX3 RBP4 RBX1 RCOR1 RDH10 RELN RFX6 RGMA RGN RGSL1 RHOBTB1 RHOU RIN2 RPS6KA2 RREB1 RTF1 RWDD1 RYK S100Z SALL1 SAMHD1 SAYSD1 SBK3 SCD5 SDF2L1 SDK2 SEC16B SENP5 SERTM1 SFTPA1 SFTPA2 SGK2 SGPL1 SIAH3 SIGMAR1 SIPA1L2 SLC1A1 SLC22A13 SLC25A29 SLC25A47 SLC26A9 SLC2A9 SLC30A10 SLC30A5 SLC38A2 SLC38A4 SLC40A1 SLC4A4 SLC6A13 SLC7A5 SLCO2A1 SLCO4A1 SLITRK3 SLX4 SMOC2 SMS SNAPC3 SNCA SNX7 SNX9 SORL1 SOX7 SPATA4 SPRY4 SRGAP3 ST3GAL1 STBD1 STC2 STK10 STRAP STX17 STXBP6 SUB1 SUFU SULT1C3 SULT4A1 SYPL1 SZRD1 TAT TBC1D1 TBC1D24 TBX19 TBX20 TCAIM TCF12 TCF21 TCHH TEKT4 TENM3 TENT5A TENT5B TF THRB THRSP TLL2 TLNRD1 TLR3 TLR7 TLX3 TM4SF18 TMC2 TMCO4 TMED7 TMEM38B TMEM45B TMLHE TOB1 TOMM20 TOP1 TOX2 TRABD TRAM1 TRAPPC10 TRHDE TRIM29 TRIM7 TSPAN7 TTC36 UBA2 UBASH3B UBE2E2 UNC13B UPF3A USP25 WASHC2C WDR11 WDR75 WNT5B WSB1 WTIP ZC3H11D ZC3H12A ZDHHC14 ZFHX3 ZFP36L1 ZFP36L2 ZMIZ1 ZNF217 ZNF385B ZNF518B ZNF703 ZNF706

Column: 41598_2020_77586_MOESM5_ESM.xlsx-Table_S19-Unnamed_21
Caption: Supplementary Information 5
Genes (44): ADRB3 ALX4 ANKRD34C BARHL1 C18orf63 C6 CELA1 CPA5 CRYGS EMX1 ERP27 FGF5 FIBCD1 GRXCR2 HABP2 HMX1 HOXD3 HTR2C LGSN LHX5 LRRC9 MEI4 MIOX MNX1 NXPH3 ORM1 PTPRQ RASSF10 RRS1 S100Z SLC13A1 SLC35D3 SOX1 SSTR5 TAFA4 TBX4 TBX5 TLX1 TMPRSS15 UCN3 ZIC1 ZIC2 ZIC4 ZNF385C
